Paper: PMC9879425
Gene lists read by software from the paper's tables and supplementary files (Rummagene). Names were converted to human gene symbols, whatever the organism studied; row order is not kept.

Column: pone.0280989.s004.XLS-GSE26942_UP-Supplementary_Table_S1_The_upregulated_and_downregulated_genes_of_the_three_datasets_obtained_from_GEO_database
Caption: (**S1 Table**)  The upregulated and downregulated genes of the three datasets obtained from GEO database.(XLS)  Click here for additional data file
Genes (103): PHF13, LILRB3, CLDN1, SPP1, ARPC1B, COL1A2, CRABP2, ILDR1, CDH3, KLK6, TIMP1, SERPINB5, ETV4, CDX1, COL7A1, CDK11A, BGN, ADAMTSL2, YME1L1, APOC1, HEYL, RARRES1, TRIM15, LAMC2, NTHL1, COL4A1, SULF1, EFNA2, CEACAM6, ANXA2, TUBB3, TNFRSF12A, CLDN7, THY1, DEPP1, FNDC1, COL1A1, TFF3, TFAP2A, DCBLD1, PRRX1, COL18A1, CTXN1, NKX3-2, PMEPA1, MMP11, KRT80, IGF2BP3, HLA-DRB5, S100A3, CAMK2N1, COL12A1, F12, ITGA5, KRT6B, LPCAT1, FOXC1, SPHK1, CHRDL2, MSLN, PTGS2, HKDC1, CLDN2, THBS4, GEM, FAP, IFI6, HOXB7, UBE2I, SERPINE1, ITGA8, PDPN, COL11A1, PLA2G2A, KRT7, TSPAN18, CLDN3, CTHRC1, ESM1, CEMIP, COL8A1, THBS2, SIK1, DAP3, PKDCC, KRT17, DAZAP1, COL10A1, TMEM158, UPP1, CDA, KLK7, COL6A3, CST1, MMP3, SFRP4, ISG15, CHN1, REG4, MFAP2, PRND, HOXB2, HEPH

Column: pone.0280989.s004.XLS-GSE26942_DOWN-The_downregulated_genes_of_the_GSE26942_dataset
Caption: (**S1 Table**)  The upregulated and downregulated genes of the three datasets obtained from GEO database.(XLS)  Click here for additional data file
Genes (577): TM9SF3, TSC22D1, S100P, ALDH3A1, CD27, PIK3C2G, CRACDL, ARHGAP18, MT1E, XBP1, NKX6-2, RIDA, FUCA1, PTGR1, DPT, CNTFR, SOX2, SYTL1, SNX24, KLRB1, MYO10, CDH2, FOXA1, DNHD1, HMGCS2, KRT20, CYP4F12, ARSD, CKMT2, RAP1GAP, HBA2, PMM1, CDK12, REP15, COQ8A, MYO5B, CLDN18, ALDH5A1, FUT9, FMOD, TXNL1, EDEM3, PRDM1, FBXL13, VWA2, AMPD1, OXCT1, DHCR24, SCIN, MTURN, SLC60A1, MT1M, ZBTB7C, PGA5, ECHDC2, HIPK2, SELENBP1, MUC6, FAM107B, VAV3, ADH1A, YWHAE, DNM3, SLC2A12, GUCA2B, PLVAP, MT1G, NUCB2, COL9A2, NR3C2, RAMAC, RNASE1, TMEM171, ITPKA, RAB26, DHRS7, FMO5, TRIM50, CHIA, TRIM2, ACSF2, TMED6, CCDC121, AADAC, REG3A, IGSF3, PLA2G10, OSBPL7, GGT6, CKB, CPT2, MT1A, RPRM, PPP1CB, MST1, SPINK1, ITM2A, MLPH, PHYH, RAB37, ALCAM, DENND2B, SORD, PLLP, PLPP3, IBTK, CDK18, PAQR8, NOSTRIN, PLCL2, MMP24, HBB, LRMDA, ACAT1, PDK4, ECI2, UGT2B17, KLK11, TDP2, STX12, SPTSSB, AFTPH, ISL1, ENOSF1, CYB5R1, FAHD2B, RGS5, NECTIN3, PGC, TSPAN1, JSRP1, GPT, SCNN1A, SERPINA5, FOLR1, ELL2, PAPSS1, ADA, CA2, SBSPON, PELI2, CXADR, UBE2J1, CD164, ATP4A, RAB11FIP2, NDRG1, TFF2, PIGR, ADAM28, GOLGA8B, SLC4A2, LRIG1, CHKA, SIDT2, ELMO3, PABPC4, TMEM97, PNPLA2, SULT2A1, CHGA, GPT2, SIGLEC11, MYRIP, ESRRG, SLC45A3, CBX7, CXCL14, ELMOD3, PTMA, PPFIBP2, TMEM125, AKR1C2, IGFALS, HPN, SCGB2A1, SLC9A1, HMGCL, F2RL1, DNASE1, SYNE2, PTGS1, STEAP3, TCEAL9, GCLC, ETFRF1, SACM1L, FABP5, PI4K2B, AKR1B10, SLC12A2, GPX3, PTGER2, RCAN2, SLC25A4, AKR1C3, HPGD, NHSL3, SORBS2, CYP2S1, SGK1, SMIM11, GSTA2, FAM3D, CD36, RAB5C, ALDH1A1, FBP2, UQCRH, UGT2B15, NRG4, AKR1C4, TLE4, SLC22A23, UGCG, CD320, PSCA, SOSTDC1, CMTM4, PLAT, SSBP3, VSIG2, LTF, FUNDC1, VSIG1, SCNN1B, PIM2, C1orf116, EIF1AY, ALDH2, DEPTOR, DERL3, EEF1A2, AQP4, ETNPPL, MTSS1, ATOSA, KLF5, ATP1B1, C5, GHRL, TRNP1, CXCL17, PDGFD, SLC7A8, CBS, CA4, TBC1D9, FUT1, TSNAX, CYP2C9, MBIP, XYLT2, LEPR, SMIM24, GHR, SSTR1, EPN3, DGLUCY, ALDH6A1, LRRC17, TMPRSS2, GKN2, BPIFB1, MT1X, MBNL3, AKR1B15, RDH12, ENPP5, AGR2, SRPX, GSTA1, CAPN13, LDHD, UBL3, MAMDC2, SLC28A2, CLIC6, DUOXA2, SPDEF, SECISBP2L, ARRDC4, ARL14, ATP11B, COL4A6, ELOVL6, HYAL1, BNIP3, SLC9A7, PIP4K2C, DENND11, ATF7IP2, KCNJ16, GABARAPL2, ENTPD5, FGG, PIGN, HADH, DIAPH3, NNT, SC5D, GSTA4, CYP2C18, TNFSF11, GCNT1, PBX1, RPS4Y1, CAMK1G, TSC22D3, REG1A, PERP, ANXA10, TBC1D14, GPER1, KIAA0319L, TCEA3, ECHDC3, MCCC1, MRAP2, PPCS, QSOX1, HDC, ALDOB, KLF2, PROM1, ST6GALNAC1, NPY, CTSE, ELF3, DNASE1L3, ADHFE1, PLEKHH1, CIRBP, GCNT2, CKM, CELA3A, IRX2, IRF4, UQCRC2, ME1, PTPRN2, ACSM3, GSTO2, CLCNKA, SLC39A11, ADH7, PXMP2, BTBD3, NTN4, KLF4, TNFRSF17, POU2AF1, KLF9, LIPF, CAT, GC, MPC1, FA2H, NEDD4L, CPA2, TXNDC5, MECOM, GPAT3, RNASE4, PDILT, SOX21, INSIG1, CCKBR, FNDC3A, DSC2, IMPA2, NQO1, RGMB, VILL, GPRC5C, CACHD1, RAB27B, KCNE2, TM7SF2, ABCC5, LIFR, CD163L1, STARD10, ADRB2, FOXQ1, PLCXD3, ODAM, MGST1, GPBP1L1, NFE2L2, FCGBP, GOT1, ETNK1, IRX3, SGPP2, RASIP1, CYP3A5, MAP7D2, ZNF385B, FUT2, TESC, CD79A, ATXN7L3B, CHRD, RBM47, DISP1, LDHB, C6orf58, SLC26A9, STX19, SMPDL3A, TPD52L1, SELENOP, ABCA8, C9orf152, KIF13B, MT1F, FAR1, SH3YL1, SDC4, SEC11C, CDC50B, ELAPOR1, PRDM16, SCNN1G, FABP4, RFLNA, EEIG1, AKR7A3, TENT5C, GKN1, CHP1, FUT8, WDR11, ANKRD22, SLC9A2, SH3BGRL2, JCHAIN, DRD5, CCPG1, CHRM3, PTGDR2, C18orf32, COL4A5, MUCL3, PTGER3, PGA3, ETFDH, SULT1C2, COBLL1, CAPN9, SUCLG2, FAM3B, SH2D5, ACSS1, GOLM1, SOWAHA, PNPLA7, FAM162A, LYPD6B, ARHGEF37, SLC44A4, ENPP2, FAM174B, PLPP6, DGKD, AZGP1, FBP1, GATA5, ACO1, AFF3, PDIA2, DCXR, CYB5A, DUOX1, AKAP1, IQGAP2, PCCA, CHPT1, HAS3, UNC5CL, ME3, ADTRP, SLC2A10, PGCKA1, PGA4, RNF128, CGNL1, FLRT3, DNER, GLOD4, MT1H, SLC9A4, KIAA1191, KCNQ1, SH3GL2, MAPK8IP3, FOXA3, SLCO2A1, TMEM86B, NR2F2, ATP2A3, TMT1A, RASSF6, APLP1, ENTREP1, CYSTM1, PPARGC1A, SST, LRATD2, ANG, PLCXD1, FBXW7, ATP4B, DBT, MAP3K5, CYTIP, MYRF, KDM5D, ACACB, HID1, POSTN, CD79B, ID1, SEC24A, CAPN8, C1orf115, FGA, TRIM74, KIT, MAL, MICALL1, RORC, ARHGDIG, UQCRC1, TP53INP1, PROM2, CA9, VAMP2, TFF1, ANGPTL3, P2RX6, CYFIP2, XK, KCNJ13, FAM107A, CLDN23, MRGPRD, TCN1, MZB1, EIF2AK3, REC8, RPS4Y2, TLE5, RAB17, ID4, CCNG1, RAP1GAP2, ANKMY2, GABARAPL1, ADH1C, OVOL2, ORM2, IGFBP2, GPBP1, BEX2, CPE, HABP2, EPB41L4B, LCN2, LRRC31, MAOA, SRSF11, APOBEC2, PLAAT2, SCTR, MUC1

Column: pone.0280989.s004.XLS-GSE112369_UP-The_upregulated_genes_of_the_GSE112369_dataset
Caption: (**S1 Table**)  The upregulated and downregulated genes of the three datasets obtained from GEO database.(XLS)  Click here for additional data file
Genes (663): VAT1, NAT10, PYCR2, FGFR1, ADAP1, CSK, MAP4K2, APOE, S100A9, ANKRD27, PYGB, SLC35E4, TDRKH, DENND5B, NOP56, GPALPP1, UPF3B, MCM10, TFE3, LGR6, FBLN1, TINAG, IL27RA, NXPE3, EPHX2, ABCG2, ADRM1, SMIM3, KCNK10, MAGOH, CAPS2, ARRB2, TMEM176B, SCML1, P3H4, FAM53B, NUDT1, PAPSS2, HOXA5, HYOU1, FKBP10, ADH6, CAD, KCNJ2, SIRPA, RAB36, CBX2, ACOT4, HOXB13, MYO1A, ZIC2, NADK2, CHD7, SNX8, SLC16A4, CACTIN, ETV4, DDIAS, RGS2, RAD54L, EREG, SMOC2, ZNF200, S100A4, MTERF2, PLCB3, ZFP36L2, TM4SF20, MEP1A, HSPB1, CFAP263, ISG20L2, CEBPA, NSUN5, NEMP1, C2, FBXL6, PPIL1, RFWD3, ATAD3B, TLE2, IRF3, ZNF429, GUCY2C, SLC35D3, TMEM200A, CDCA8, ERI3, MAPK9, TRIM15, TGS1, KDM1B, BAMBI, FSCN1, SKP2, SLC52A2, DENND1A, HUS1, FAM110A, HOXA6, PPP1R14D, MLEC, AKAP19, CNDP1, SCAMP3, RLIG1, AKT1S1, PLBD1, AKT2, HSPBP1, REEP6, RXFP4, OPLAH, DSE, KLK12, DPEP1, NEK2, MYH4, CBFA2T2, RAB5IF, IDH2, CNOT3, LIMCH1, DDAH2, AUNIP, NEIL2, INO80E, SOX12, ZNF251, SERPINH1, CDH17, DSG3, PRKACB, SIPA1L2, G0S2, LDLRAD3, EIF3B, FAM241B, TTYH1, TAF9B, PCSK1N, ABHD16A, LIG3, MRPL2, KCTD20, TNNI3, GEM, TBC1D31, IGSF8, CNTNAP2, HENMT1, ZNF232, ZFTA, HOXB5, SNRNP48, CPLX1, CEP104, MRGBP, C3orf70, AGTRAP, DDC, DPH2, TMEM176A, DRAP1, UBAP2L, ZNF768, TCF7, EPHB2, GJB5, TRIM29, LSM2, AXIN2, TOMM40, CCL5, CHORDC1, DGAT2, H4C8, SLC44A5, HOXC6, CIB2, XPO5, HOXA7, GFOD1, CHGB, PLA2G2A, GK, QSOX2, CORO1A, PITX1, VIL1, STK40, ITGB7, THBS2, TUBAL3, SUV39H1, F10, CCN6, PURB, PTPRF, HSD17B10, HSD11B2, C1orf74, GPC3, URB2, APMAP, CCNE1, KLHL15, C3, CCL15, SYT1, PRIM2, FAM89A, HOXB2, RUNX3, ASCL2, GDPD5, TTI1, ADGRG7, PRPF3, PFDN2, ARHGAP39, DLX6, EHMT2, STMN3, DTNBP1, GAS2, NUDT19, PTPRE, SULT2B1, SUSD3, TSPAN7, FAM120C, FGFR4, MSX1, PARS2, CDK5R1, PPFIA3, PABIR3, CDX1, PPP1R16A, COA1, HOXA11, LGALS4, ARFGAP1, HOXB9, DNAAF11, MTBP, PDE3B, PDZRN3, ZNF551, ATP2B1, HTR1D, HLF, CYP1A1, GASK1B, SERPINI1, ASB13, FAM81A, F8, NT5DC2, PARM1, CYP2B6, CABP1, MALL, RASSF10, PYCR3, FBRSL1, AKR1C4, RHOU, SATB2, PPIL6, RNF43, ONECUT2, RNF157, PCDHB10, GRIN2D, RGCC, GNG4, FEZF1, FABP6, FOXD1, RAD54B, TMEM38B, MYBL1, KIFAP3, THNSL2, SAMD1, NBEA, CPS1, HOXA10, PPP2R5D, ADGRG5, CABLES2, FAM53A, MIX23, C4BPB, KLHL7, NALF1, ST6GALNAC4, PSME3, NOTCH1, BCL11A, MBOAT7, ECE2, ZNF789, STK31, CSNK2B, CT83, ZNF248, OTUD3, MRPL55, HOXC10, GRB7, PODXL2, HEPH, PHF6, ABTB3, INTS8, CHST5, DNAJC6, CFAP20DC, GRTP1, NEK11, POLR1A, VAV3, NPNT, SIX1, PCDHB14, CDK4, TNFRSF25, HOXA13, SERPINE2, GPR153, PDSS1, ZFP37, ZNF473, MYRFL, PPIF, NPC1L1, PLCB1, SH3RF3, TNFRSF1B, CMSS1, H2BC12, PAK1IP1, CENPN, FUOM, ANKH, LIPC, SPATA17, AMIGO2, CDKN2A, ODC1, IGFBP4, GPA33, CDX2, HES6, PCDHB16, HOXB8, KLHL13, BTNL9, GINS2, ENPEP, PRLR, SLC39A5, NUDCD1, DACH1, SP6, CADPS, GRAMD1C, MCUR1, NES, NFATC3, HNRNPU, GLS, HOXB3, GXYLT2, ANXA13, PIGT, PRKAR1B, IRF8, FZD1, SKAP1, USP42, DNAJA3, NICOL1, SNX10, FKBP5, UBQLN4, RAPGEFL1, LRRC75B, ZNF711, GDAP1, OVOL1, RNF166, MYBL2, NCALD, GOLT1A, ARRDC4, NEB, PLEKHG4, HOXC11, ATP6V1C2, RADX, SATB1, NKD2, CLPTM1, TFDP1, RBM42, PAAF1, ADISSP, ANPEP, OSR2, FJX1, LDLRAD4, STEEP1, TMEM117, ASAH1, DOCK4, MGAT4A, SRM, CXCL11, TMT1B, ASRGL1, EPOP, ASB9, QPRT, AQP1, SLC39A4, CRABP2, ARSL, CEP126, BCL2, OTULINL, MDK, AHRR, TMEM54, NOC2L, ACBD7, ZNF623, USP21, CEP19, KIZ, MCM8, BCL7C, MAD2L2, ATP10B, MLF1, TRAF2, ATAD2, H2BC5, MAZ, GRINA, ERICH2, NOP2, FKBP9, HOMER3, GOLGA8A, CRABP1, ANKS4B, KCNMB4, HOXB6, A1CF, BCL2L10, GRK2, STAMBPL1, PABIR2, MIB2, ZC3H18, GTPBP4, ZNF84, NEK3, MAD1L1, WNK2, NABP2, NR4A2, PDK3, BTBD16, UBE3D, B4GALT7, TRPM2, TMLHE, ZNF280C, NFS1, TIGD1, MYRIP, SERPINF1, TRIB1, URI1, SPATA2, NANOS1, MME, ZNF329, HYCC1, WDR24, ADCK5, FOXC1, RPS27A, PARP1, OTX1, CERKL, HNF1A, EFNA3, MCM7, INSM1, CDC25B, ISX, SEMA6A, ALDH5A1, GPR158, MYCL, PTGS2, BOP1, KBTBD11, KCNH2, ST3GAL2, AREG, FUT6, PON1, YBX2, TBX3, POLR3G, CYP4F3, MOK, FOXRED2, DKC1, KMT2B, TRMT6, PRAME, HMOX1, TGFBI, CD83, SPON2, KRT17, MRPS12, PITX2, CDCA5, FZD2, TPM2, PGAP1, HNF4A, CKS1B, AGMAT, THOC2, RBKS, NOX1, FGF13, PRSS21, SMTN, METTL27, OBSCN, IGF2BP3, MAPK12, PSMD3, REG4, CHP2, DSCC1, MACROD2, MYLIP, MTMR11, RBM14, FSD1L, SNRPA1, ACOT7, TOP1MT, ZNF449, SLC16A14, NFRKB, MUC13, SYT7, SLC17A4, RFC3, ZNF318, THEM4, DEFA5, FAM222A, H2AC8, NLK, DDX31, TM4SF4, CCR6, STOX1, FKBP4, DUSP2, BLM, SSX2IP, MANEAL, TTC7B, DNAAF3, ZIC5, MESP1, NPAS2, ZSWIM3, CEBPB, RBP1, CITED1, NT5E, NOTUM, CALML4, NFE2, SPINK4, ANGEL1, NR1H3, PAX9, CHMP1A, PIK3R3, TLDC2, CYP27A1, RARRES1, DYNLT2B, TFAP2A, SCPEP1, FABP1, MYB, CDA, TRIM28, PLA1A, DEDD, HSD17B1, LIN7B, ADSS1, SLC2A4RG, NAT2, CPNE1, PCK1, AGO3, E2F4, NUP62, LEF1, JADE3, IHH, BANF1, SLC29A1, RCN3, MLLT11, PDRG1, CLGN, LTBP3, PAQR5, PCDHB13, RAB15, CHST13, PGF, RBCK1, PROX1, CLRN3, BBOF1, FLAD1, PTGES3L, DNM1, GNA14, DEPTOR, WDR46, CLDN3, RGS16, ACOX2, UGT2B7, HOXB7, TMEM74B, PLOD3, DLL1, PROS1, HOXC9

Column: pone.0280989.s004.XLS-GSE112369_DOWN-The_downregulated_genes_of_the_GSE112369_dataset
Caption: (**S1 Table**)  The upregulated and downregulated genes of the three datasets obtained from GEO database.(XLS)  Click here for additional data file
Genes (1101): KLHL5, TNFAIP8, MLPH, TRIM59, KLK7, FAM241A, FOXP1, MEIS2, TMBIM1, CCNG1, LIMA1, PRDM1, CFL2, FOXQ1, H1-3, SLC24A5, ARHGAP44, CREB3L1, SLC4A4, MRPL54, HLA-DMA, SECISBP2L, DUOXA2, TMEM135, GBP2, ITSN1, STYK1, MYOF, CLDN2, FUT2, TUSC3, SLC5A5, PRSS1, CDKN2B, MUC6, SCRN1, ST6GALNAC1, SLC35A5, MYO5B, CDC42EP3, ACOT9, PLAAT4, TNFRSF10C, HLA-DRB4, CYTIP, LAMTOR3, SYNPO, CCK, PLK2, NR3C1, TLR2, LIPF, GPR87, PSTPIP2, WLS, BHLHE40, PGCKA1, MXD1, MMP7, ALDH1A3, SLC1A2, PAPSS1, VNN2, AKR1B1, RAB5A, MAST4, TENT5A, KLHL3, ZFY, ANXA3, C1RL, CTSH, ACTA2, CYFIP2, LRMDA, SCEL, CCDC198, BLVRA, SLC16A3, NUS1, SERPINB7, SOAT1, RASSF6, B4GALT1, SEC24D, ZC2HC1A, PDLIM5, TUBB6, HHAT, PGM2L1, NABP1, CAV2, KAT2B, RAB27B, ALCAM, BDH2, TFF2, PTPRN2, ENTPD3, ELOVL6, SCIN, CYP2C18, TMEM139, ANK1, CA2, THBS1, LAMP5, HS3ST5, IBTK, LAMA3, SLAIN1, MATN3, SPDEF, SNAP23, ENOSF1, ADGRG6, ARHGAP6, RAB6B, NRG4, TTC9, DDX3Y, FHDC1, ALDH1A2, RDX, KLHL9, IKBIP, RAB27A, CAST, LPAR1, DOCK9, ARHGAP29, ANKRD29, KIT, NUPR2, TSPAN1, SCOC, SH2D1B, TGFA, MTAP, IRAK3, ZNF655, PLLP, RAB11FIP2, ZDHHC2, RASSF9, CAVIN2, VIM, CLCN4, SYTL1, BBX, CYSTM1, UGCG, MAP9, FUT9, GBP1, ARHGAP24, SLCO4C1, ATP8A1, PROM1, PTPRZ1, PLA2G3, FMNL2, RIGI, BAX, DGLUCY, AJUBA, IMMP2L, TP53I3, FZD6, TM4SF1, FYRD1, STEAP4, PPL, HEG1, PKIB, NEK6, GULP1, ELOVL5, CAPN2, CDC50B, COLGALT2, PRDM16, FCHO2, PROM2, MANBA, NT5C2, COL17A1, KCTD12, GALE, ADRB2, RCAN1, YWHAH, SULT1C2, PDP1, MAP4K4, NFIX, PPM1B, CCNDBP1, GALNT18, DAB2, STN1, PLAGL1, ZDBF2, ELF3, TNIK, RND3, APH1B, ADAM9, CAPN5, NEDD9, DNAH11, ASPHD2, AVIL, RAB38, RIPK4, BCL6, SLC35A3, TM9SF3, ZNF518B, TMEM163, BATF, MCTP1, SGMS2, GALNT12, PSD3, E2F8, PDE5A, DNAJC18, TCEAL9, PIK3C2G, RPS27L, DLC1, USP9Y, PLAAT2, PHLDB2, BLNK, AGO4, TCEAL3, ACKR4, SCAND3, NUCB2, B3GNT6, MACC1, TRIB2, PALLD, CPD, MCU, TCP11L2, GRK5, SLFN5, PLPP3, FADS2, LPP, TRPV4, IL18, KCNE2, SOCS3, CXCL5, IFNAR2, HCK, GADD45B, VGLL4, FHL2, VSIG2, FBXO34, TGFBR2, UGT2B15, KLF4, TMEM140, DOP1B, PTTG1IP, LAMC2, ARHGEF3, CCDC88A, PLCL2, FYN, RAB32, SLAMF7, SERP2, DAPK1, TMEM263, KDELR3, B3GNT7, RASSF5, ZMAT3, ENTREP1, KCNC4, LRRC4, ATP7B, CFAP46, DNAAF9, ZKSCAN7, GALNT5, SMAD3, PPFIBP1, FRMD5, FRMD4B, TJP1, TNFSF9, CAPRIN2, GALNT7, PGC, IGF1R, CLIP4, ITPR1, OXCT1, SRR, ADRA2A, IL1R1, FAM3C, CAV1, HS3ST1, PIK3C2A, TMSB4X, RNASE4, DUSP4, A4GNT, PRMT2, SEC14L2, GKN2, CRYZL1, JUN, LGMN, PGAP4, EFNA5, MRNIP, SPAG16, DMRTA1, KITLG, RRM2B, MMP1, ANKRD13A, SLC44A3, ITGA3, IL6ST, SLC39A8, TRIM22, TRIL, AKR7A3, TMEM154, ABAT, ZDHHC20, STXBP6, MBOAT1, FOXL1, SH3RF2, SERPINB1, AFF4, TRIQK, DIPK1C, SHC2, FUT8, PRICKLE1, KRT7, CDC14B, VLDLR, CCDC186, FRAS1, MANEA, PKDCC, ABCC3, IFITM2, F3, THBD, TOP6BL, TCF4, PHLDA3, FILIP1L, TM2D2, LTBP1, SHISA2, GDF15, TBC1D8B, TUBB2A, IQGAP2, SVIP, CXADR, ZNF33B, LYPD1, COTL1, ZNF654, STK17A, SYNE2, CROT, CCL20, FBP2, CAPN12, HK1, TMEM64, ARLN, TENM4, TPM4, KLHDC7A, NIBAN1, RGS5, SHH, NIPAL2, RBMS1, ZNF879, BEX4, ST6GALNAC3, HNMT, AQP5, GATA6, PARVA, GCNT1, PLA2G10, STC1, THRB, GSTZ1, MUC20, PRKG1, ODAM, TNFSF10, SLC44A4, MAGI1, ZNF608, VAMP5, LBH, NUPR1, DDX60, SH3YL1, PTCHD4, KLK10, MINDY2, SHB, RAB31, CFB, ARL14, FGFR2, GPRC5C, QSOX1, HSPA4L, RGS3, KYAT3, IFNAR1, SHROOM2, VILL, PTGR1, UTRN, ARNT2, DEMA1, MMP14, AKR1C2, TOM1L1, LDHB, TNFRSF12A, SIX4, ADM, PBX3, HLA-B, ARFGAP3, CLDN18, SPINK1, MAF, AHR, TNNC1, PLPP6, RBMS2, PARP9, SLC17A5, HIF1A, NUDT12, FOXA1, CAVIN3, PF4, TCN1, RPS29, LPAR6, PTPRR, AKR1C1, ACVR1, FLII, SLFN12, DPYSL3, SLC6A20, MITF, HBEGF, ETV5, LCN2, LDLR, KIAA0513, C12orf75, TET2, GSAP, CARD6, RAB8B, BNIP3, BPIFB1, MSMB, FA2H, SLC49A3, SPIRE1, TBXAS1, PRNP, MIA3, CXCR4, NME5, RNF183, RAB11FIP1, MSMO1, CYP3A5, OCLN, FAM110B, KCNAB1, ADGRG2, SHROOM3, LITAF, PLEKHS1, CLVS1, TFF1, PTS, SERPINA3, CARD11, SETD7, SP100, UGT8, TACSTD2, SOSTDC1, ANXA5, RUNX2, SLK, CD47, C15orf40, CAPN8, CMPK2, CHIC1, LPL, NAV1, ZNF595, PRSS23, FAM174A, PAM, BCAS1, POU2F3, DKK4, GCNT2, RAB12, SLC5A1, USP53, KCNN4, EPN3, RALGPS1, CDKN1A, MYO5C, BKGD, EPB41L1, TLCD4, CLTRN, GNE, SMPDL3A, VPS13D, EVA1C, GPRC5A, ATF3, AMT, TENT5C, MICU3, UBASH3B, PPP1R16B, HDAC9, HSPG2, SPATS2L, PTEN, JAM3, EZR, NEBL, ADGRF1, SLC19A3, AKTIP, CLMN, MAP2, CASP4, RGS13, CLIC6, GBP4, TNFSF15, PCDH9, VSIG1, RAB34, TRAF3IP2, SH3BGRL, MBNL2, ALDH3A1, JADE1, SH3D19, SOX2, ARMCX2, SPNS2, CXCL6, NATD1, TNS4, CHST4, ZNF287, TRAK1, GCKR, CDCP1, ARHGAP18, VEPH1, DUSP1, LMO4, CA13, ROR1, CCNG2, ATXN1, SMIM14, ARHGEF10, ZG16B, TLR3, WDR35, SPART, AADAT, IL1R2, RETREG1, ATP11B, CA9, OSMR, HYAL1, NMUR2, SMARCA2, FZD4, HTR2B, EPDR1, RNASE1, INPP4B, RASSF2, CYP2E1, SPECC1, SEL1L3, MARCKS, ALDH3B1, CHMP1B, ETFBKMT, ANXA1, FTSJ1, USP44, CYB5D2, SLC9D1, CMTM7, B3GAT2, ADAM28, CD99, SERPINA5, PITPNC1, FNDC4, KCNE3, XAF1, SLC28A3, FMN1, BNIP3L, KIF26B, STK32B, TMEM165, SLIT3, CDH3, GATA5, SYNE4, SLC41A2, TWSG1, PCSK5, TMT1A, SMAD7, RAC2, HSPA13, KIAA1217, DGKG, TPST1, TANC1, SUCNR1, FAM107B, DRAM1, USP46, TSPAN2, GRAMD1B, SCD5, CD2AP, EYA2, C9orf152, WWC1, ALDOB, HPGD, LRP12, DAPP1, ARL6IP5, KCNK1, ARHGEF37, RELL1, SOX21, DUOX2, MDM2, CCL26, LRRTM1, DHRS3, SLC9B2, KCNS3, PDZK1IP1, MCUB, SAT1, DST, EIF2AK3, CBR4, ACER2, ACSL5, DOCK7, IFI44, KRAS, LXN, PTAFR, COL18A1, LDB2, PNPLA3, CYB5R2, CCL28, RFC5, ARHGAP21, SLC4A8, RNF103, TMEM220, ARMCX1, ADAMTS9, DBR1, GABRP, TOR4A, BEND7, BIK, EMP1, GBP6, KIFC3, ACOX1, ATP6V1G1, STEAP2, FAR1, ZNF552, GALNT10, MEIS1, DENND2D, BNIP5, DKK3, RERG, ACSL1, NXN, APOBEC3C, PLXNB2, KCNQ1, SLC35F5, SRI, TCEAL6, PITPNM3, NECTIN3, L3MBTL4, CXCL1, MUCL3, KCNK15, BMP2, ETNK1, VCL, STS, GATM, CTDSPL, PRRG1, SMAD6, TMEM87B, MYCN, CTNS, GAL3ST4, CLDN23, TMPRSS4, PFKP, MICALL1, UNC5CL, MPZL2, MSANTD3, FAM13A, CTNNAL1, SRPX2, KRT13, ENTPD7, RETSAT, MACIR, PBLD, SPTBN1, GPRC5B, MAP4K5, GSPT2, MLLT3, EDEM3, CCDC68, EDA2R, CEP15, FXYD3, SNX24, FRY, POU2AF1, PARP8, SYTL4, IRAG2, SLC9A2, CADPS2, RAP2B, DNALI1, ZSWIM6, RHOBTB1, NDP, MYEOV, CNTLN, PTGIS, FBXL2, CAPN6, RPL27A, ANO5, AKAP12, IFI27, LRP10, GSN, LGR4, OAS2, CD59, FAM43A, RBPMS, NR3C2, NHS, RPS6KA2, CXCL8, SPTLC2, RIC1, TRPS1, DHX58, DYNC1H1, MED18, HLA-C, PLA2G7, LOXL1, MRAP2, BMX, SERPINB2, SWAP70, BEX3, APOL1, CCN1, BCL2L14, SESN1, JAK2, SPTSSB, SORBS2, LMO7, HLA-DPB1, CXCL3, EEIG1, ABCA1, SEMA3B, AHNAK, CLDN22, C1orf116, TRIM5, FAS, MGAM, PPARGC1A, IFIT2, DMKN, ZNF354C, MAFF, ARHGEF28, BCL2L15, GLIS3, HLA-DRA, ITGA2, NEXN, HAS3, TMC5, SLC25A16, IL1RN, NTN4, KRT15, PLOD2, EIF4E3, B3GALT5, CLIC3, PMEPA1, CASP7, CPEB2, ADH1C, ARMC9, GBP3, FAM149A, CD74, STAM2, PELI2, KLF9, TMEM158, ST3GAL6, NRIP1, SERTAD4, SEC14L1, BORCS7, CFI, ROR2, IFI16, CAVIN4, HABP2, CFTR, LOXL4, IGFBPL1, GPX8, GKN1, HLA-F, SLC1A1, RTP4, TEP1, SMPDL3B, PRR4, CREB5, VWA5A, TSPYL5, FADS1, ANXA10, SDR16C5, AGPAT4, AKR1B15, RILPL2, TRNP1, ENDOD1, NOSTRIN, INSIG2, STK38L, FER1L6, SMIM5, IQGAP1, AKR1B10, REC8, EFNA1, CCN2, EGFL6, PIGR, TMPRSS2, SLC40A1, CRISPLD2, WWC2, PRKD3, ECI2, JAZF1, CEP85L, FAT1, PCDH7, SLC7A7, BANK1, ZDHHC13, IFIT5, DNAJB14, UPK1B, ERO1A, SPAG9, HCAR1, GLUL, DDB2, SNAPC3, CXCL2, ZNF132, PTGER2, DZIP1L, SESTD1, HMGCS1, LATS2, ST6GALNAC2, IFIT3, APOBEC3B, CTSE, PDLIM4, LHFPL2, SLC2A10, PKN2, MAML2, NR1D2, DND1, PLAUR, CNN3, ITGAV, BMPR2, HPSE, MYEF2, LMAN1, PLAU, CADM1, RASGEF1B, AADAC, AMOTL2, USP48, FAM177B, LIFR, NDFIP1, NCMAP, ZNF671, ZDHHC7, SH3RF1, CDS1, RARB, ANKRD1, HOMER2, SLC6A14, TC2N, TNFRSF10B, MLH1, JAG1, GOLM1, SESN2, DMD, LIPH, KRT80, LRRFIP1, PROSER2, FYCO1, GALNT6, NTRK2, NMU, ARHGAP26, ZNF141, AK4, RBM43, CLIC4, TLR5, CPEB4, SYTL2, PIK3R1, ADIRF, RAB7B, PALMD, EDN1, SYT13, C1GALT1, ENC1, HOOK3, BACE2, ACP5, IKZF2, RRAS2, TMEM181, HLA-DRB5, SGCB, NEFL, HSBP1L1, EXPH5, NRP1, PPP2R3A, VSIR, RHBDL2, RNF125, RAI14, GNAQ, PLAC8, SLC26A9, PXDC1, LRRC8A, ADH1B, BIRC3, MUC1, LIPA, CDH26, DUSP5, WIPI1, SLC12A2, F2RL1, VPS13C, GALNT3, ERLN, TMPRSS3, EGLN3, LTF, NELL1, SHANK2, NR5A2, SPAG4, TCEAL8, TK2, TRIM7, RASEF, CAPN9, CXCL17, FUZ, LRRN1, SPATA18, TM7SF3, ACSL3, ANG, STOM, RORA, ANGPTL4, GNPDA2, LPIN1, C19orf33, TIMP2, REP15, MECOM, TLR1, ARHGDIB, BMAL2, PHACTR2, LURAP1L, WASL, SPRING1, SUSD6, MBOAT2, PDGFC

Column: pone.0280989.s004.XLS-GSE33651_UP-The_upregulated_genes_of_the_GSE33651_dataset
Caption: (**S1 Table**)  The upregulated and downregulated genes of the three datasets obtained from GEO database.(XLS)  Click here for additional data file
Genes (923): TAF3, TMEM41A, RCBTB1, PIF1, TRIM24, UBR5, ABCF1, PHF11, HAAO, TMEM267, MRPL58, PCOLCE, APMAP, ATPAF1, CCT5, CLTA, PDLIM1, ZBTB32, JAML, DENND2B, NACA, ADM, PRSS23, TRIM26, TSR3, RPL26, ETV1, IFIH1, TLE4, CSRP2, SNRK, RELA, SNRPG, IFITM1, PILRB, ARHGEF17, ZNF641, RPS27A, SKAP2, NOA1, PSMB4, ANKRD11, NDUFB1, ACBD6, SH3GLB1, AKIP1, MPHOSPH10, BCAS2, ARL4A, DNAJB1, POP4, PECAM1, CLPB, COX14, PWP1, WDR26, TXNRD1, OAZ1, THEMIS2, RACK1, NCK1, ZNF581, N4BP2L2, GLT8D1, ABL2, ACAA2, POLR2K, ATP6V1B2, PLOD3, CHCHD3, ZFP91, NAPRT, RPL23A, PLAU, GLIPR1, PDLIM4, GABARAPL1, GNPAT, ATRX, PSMD6, SMARCA5, TMEM138, PAIP2, ATP5F1C, CPSF1, UTP11, CAV2, TCF3, SRPX, PLEKHG1, IGSF3, ZNF302, TAOK3, AKTIP, PTPN2, HTRA3, SASH3, TIE1, SUMO2, NOMO3, ALOX5AP, CTSZ, CLNS1A, SNRNP35, PPM1M, APOLD1, ILK, BAD, ITGB2, STEAP4, PTDSS1, TM4SF1, MYL9, IL15RA, KANSL2, IFI16, TUBB6, ARID5B, NCOA1, SECTM1, DNAJA1, GAR1, NFYB, GPAT3, MOCS1, DDX42, SNX5, SOD2, GRB2, RPL6, PLEKHO2, TNFSF10, IRF1, KCNJ8, RGMA, DDX54, DGCR6L, CXCL10, LGALS8, CDYL, UBD, GBP1, SMS, FBXO34, CRYAB, MAP1B, SH3BGRL, OLFML2A, CDKN2AIP, PSME2, NUP37, ETS1, RPAP3, BRK1, SLC15A3, HNRNPLL, HDGFL3, PFDN2, ZNF292, SPARC, TAF10, GOLGA5, STAT1, HSPA4, TFG, CD68, ATP6V1D, PALLD, TMSB4X, RRP36, BAG2, RBBP7, RPL4, ADAR, CNN1, PLEKHO1, TNFSF13B, CMSS1, BLOC1S2, KAT6A, HOPX, FAM222B, RTP3, RINL, TSEN34, TRPC4AP, RARS1, CD44, FRG1, SLC25A33, PLEK, GABARAP, FBXO32, MRPL20, LSM8, IFI30, LAP3, RBPJ, ENPP2, MYO9B, DRC4, RGCC, RGL1, PSMD4, MGP, SIKE1, CD48, ATP5IF1, PARP6, RBMS1, GLRX3, RPL37A, RAB9A, GLA, MRPS9, POLRMT, POLR3C, NR1H3, CTSK, NAA20, PRPF40A, SMIM13, BTNL9, EPSTI1, SAP18, FEM1C, RSRP1, PTOV1, HOXB13, UBE2D2, ANKRD49, CCT3, EIF2S1, CSNK1E, PPAN, IL1B, UTP18, TIMM50, CSRP1, RSPRY1, AKAP12, RPS24, EIF3A, CCDC91, CCDC85B, DBN1, BCAP29, FTH1, SNUPN, HDLBP, UTP14A, BAG3, ECHDC1, FLII, CLEC2B, ADAMTS5, AMOTL1, SUPT6H, PGK1, KPNA4, VIM, MRPL32, KIAA0040, TOP1MT, BNIP3L, FCGR2C, USP14, KIZ, RPS27, IL7R, ZFP36L2, IFRD1, C19orf53, S100A10, AK6, RPL28, RAMAC, TIMM9, NDUFAF5, ANKRD10, SDF4, WDR53, DUSP6, RBM38, TSHZ1, PRKCH, RDX, CTSL, COPZ2, VDAC3, ARPC1B, COL4A2, PER1, MEST, BLMH, PCMTD2, TNS2, VPS16, ANXA5, FOS, CAPNS1, LARP7, BAG6, AIFM1, SPAST, ENO1, USP7, ERGIC3, DUSP2, AP2A2, OGA, PTMA, LUM, MAPK1, ADGRL4, NADK2, PPIG, TYROBP, HLA-DPB1, CCDC80, NSUN2, DAAM1, RFC4, ADK, MYL6, ATP5MF, CCN2, PRKD2, MRPS30, POLR2B, CENPB, SPTAN1, GNAI2, HLA-DPA1, OTULINL, CALM1, TUBA1C, RIPK2, GTF3C6, SAT2, RFX5, S100A4, TRAF3IP3, STAG2, C1QB, RGS2, TMEM176B, PPIB, SUPT20H, CNPY2, CHI3L1, HLA-G, ACTB, FBLN5, NATD1, TOMM70, CFD, PPP1R12B, CDV3, NIBAN1, ANAPC10, RPL27, CEACAM1, NEURL4, IFITM3, GYPC, PHAX, PEX13, DYM, PSMD10, QKI, SLC38A10, USF2, RBP1, SECISBP2L, RTF2, MAP4K5, HTRA1, ZHX1-C8orf76, NFKBIE, HSPBAP1, TNIP1, NLRC5, TMEM131L, IFITM2, CFLAR, RAB31, SGK1, RIGI, NFIA, FXR1, ISCU, AVL9, ESYT2, ACAT1, HSPA9, RPL17-C18orf32, MCM3, COX7A1, RPS25, REEP3, EVA1C, RPP25, SERPINA3, DNAJB12, CAND1, WASHC5, MAP1LC3B, ACVRL1, A2M, MAN1C1, NDRG3, CCNH, MLH3, EIF4A3, PBDC1, MS4A4A, RAN, C1orf122, TMEM47, RPL36AL, GSTO2, EBNA1BP2, HLA-DRB3, S100A9, C1R, CD248, FNTA, MCUB, CREBL2, CCDC3, PRKDC, SYNCRIP, FARP1, SH2D2A, PAPLN, ZFP36, KRR1, EIF4EBP1, ATP6V1H, TNFAIP1, ANXA1, NCF4, FLNA, PRR5, COL3A1, NNMT, TSPAN33, RGS5, COL1A2, PSMB5, SERBP1, ISG15, FN1, PAAF1, METAP2, CD163, CHSY1, RPL34, UBXN7, MRPL24, RBCK1, SLC71A2, RNF130, H3-4, SERPINA1, WDR54, METTL26, ELOVL5, MALT1, CCNB1IP1, NAA10, BNIP2, NRBF2, FBLN1, CDIP1, PSMD2, NSA2, TCEAL4, IWS1, VDAC2, NCKAP1L, ITSN2, PSMC1, LAMB1, GPKOW, TARS1, ANKRD28, NAV2, WDR33, ACTN1, GGCT, AAK1, TMED5, ZCCHC14, MCM3AP, C1orf54, CSF2RB, NAMPT, KARS1, JAM3, FAS, ADD2, DUSP23, CPVL, AUP1, ETS2, LPIN1, GARRE1, TTI2, MCM5, UGP2, SERINC3, SMAD2, GMFG, WASHC1, TRIOBP, FUCA2, LMO2, ARL5A, LY6E, COL15A1, C2, NFKBIA, IARS2, TTL, RMND1, USP3, PQBP1, CNOT10, PELI1, DNAJC21, WAS, SLC43A3, STARD13, TAGLN, CCDC9, RGS1, HSP90AB1, SET, PIGS, ZDHHC17, FAM120AOS, WRNIP1, HSP90B1, DDX5, THY1, PGRMC1, ETF1, ASS1, TALDO1, MS4A7, PPP2CA, NARF, RUVBL2, TERF2IP, ITGAX, SIVA1, KLF10, RAC2, ZNF32, RHOA, DDX49, RAP1B, CASP4, LAMA5, COL1A1, GATD3, KLF6, SF3B1, DNMT3B, GTPBP4, TRIR, PRPF6, TIMM8A, YBX1, AKR1B1, SPON2, MRGPRX3, MFSD12, RPF1, ZXDC, MR1, PLK2, ADAM8, FTMT, UBE2R2, AIMP2, PLOD1, NAP1L5, CEMIP2, RRS1, CLASRP, COL4A1, LAPTM4B, TTPAL, PTPN12, HARS1, TCEAL1, HSPA1B, ITGB1, RIT1, DUS1L, DLC1, NPM1, RGS19, EMILIN2, BCLAF1, MLKL, BTG2, PTGES3, RUBCN, INTS2, CSRNP1, EEIG1, PSMD11, ANTXR2, SNX3, SMARCA4, RPL5, IPO5, ESCO1, CTSA, H3-3A, IVNS1ABP, UBE2E3, SRP14, BEST3, HLA-E, RPUSD4, PMPCB, GIMAP6, CAMK2N1, NELFE, TSC22D3, DECR1, EIF3F, SIM2, LGALS1, CKS1B, PAIP1, POLE4, PPA1, LSP1, PSMB7, ZNF394, RAP1A, RPL35, XPO6, GPATCH2, MINDY3, LAMP3, NDN, BST2, ZNF318, NRDC, MDH2, ITGA7, DCTN3, PSMF1, TELO2, DHX58, RAB34, CEBPB, ULK1, AMZ2, DNAJB11, ENY2, SPSB2, MS4A6A, UPF3B, IFT52, ZNF706, ANKHD1, PLEKHF1, COL6A2, TRAPPC13, CLCC1, SRGN, RPL7, GNL2, STRIP1, CMTM3, C1QC, ZNF593, SECISBP2, PMP22, PTGDS, SPARCL1, KLF4, SMTN, KLHL5, BAZ2A, MTX2, FAM20C, SERPINB6, FABP4, CNTNAP1, LAPTM5, ZFP36L1, RARRES2, TIMP1, TCEAL2, TSN, OXA1L, GOT2, AQP10, TMEM35B, WTAP, C11orf58, SHC1, PARVG, RBPMS, PPP2R2D, IGFBP5, PHIP, NMI, PPIAL4A, SIK1, TRAF1, RPL36, VAPA, TCOF1, INO80C, PKM, PDIA3, TRAPPC3, TSC2, CFL2, MAMDC2, EIF3M, ITGAM, PSME1, CDK5RAP1, DAP3, COPS2, ARHGDIB, SNX2, ACSL4, PPM1F, LSG1, CCDC50, TGFB1I1, NPDC1, HAO2, IGF2, EPHA2, FERMT2, CD9, AMBRA1, SUCO, C1orf115, CSNK2B, COPRS, TAF9, MAP4, HEG1, CCT8, PGGHG, TAOK1, KCMF1, ABCB7, NR2F1, ABRACL, COPS5, FYB1, ZNF7, CD55, AIDA, TMEM204, PRPF31, NCBP3, SENP6, LOX, ECI2, RPL29, LGALS12, PRPSAP2, SERPINH1, PTCH1, DDX51, GALT, NDUFA5, CCDC71L, RNF146, ALG9, LAMB2, SLC6A8, NOP56, FTHL17, APOC1, ATP1B3, RPL37, CETN3, ASAH1, CD74, SUB1, NOP58, CTSB, GDE1, TXNDC5, SNX15, PSMD7, TRIB1, SIPA1, NCAPD2, POLDIP2, DCAF13, UBA52, ITGB1BP1, SON, MYO1B, VOPP1, CFAP298, SDC2, RAB7A, HEBP1, GCSH, WAC, RPS19, HUWE1, ENG, PROCR, IGSF6, NREP, C1QTNF6, MBD2, NDUFV2, CREG1, LEF1, TAMALIN, GPX4, RPL17, DARS1, LRP11, MRPL9, TCFL5, GADD45B, SNAPC5, NR4A1, GUCD1, ARMC5, ACP2, RERG, USP39, NCALD, SENP5, CDKN3, UBE3A, AP1M1, GBP2, ATP5F1A, TBCA, RRAGC, ZNF738, TNFSF15, CDC123, PMEPA1, MICOS10, RANBP9, PSMD3, UBE2A, DYSF, S1PR3, FCER1G, EXOSC8, UBC, PITPNA, FAM181A, IER5, ARAP1, CFB, CHN1, COX6C, COPS6, NAA30, LAT2, SNRPA1, GIMAP7, PPP1R14A, RPL35A, SLU7, ATG3, DNTTIP1, TFB2M, MAGOHB, GPX7, TPM2, RRAGA, RBM17, H3C3, SH3BGRL3, TMEM273, CD81, GIMAP4, CSF1R, VPS28, C4B, EFEMP2, PPP6C, MEA1, SMG6, ADGRA2, SEPHS2, ANP32B, MOB3A, SDHB, PPID, EIF4EBP2, RNF220, TMEM123, OCIAD1, CLEC1A, ANAPC5, CCT7, GNPTG, TIMP2, OLFM1, DNAJC15, MALSU1, LTBP1, CDK7, DHX36

Column: pone.0280989.s004.XLS-GSE33651_DOWN-The_downregulated_genes_of_the_GSE33651_dataset
Caption: (**S1 Table**)  The upregulated and downregulated genes of the three datasets obtained from GEO database.(XLS)  Click here for additional data file
Genes (132): AGR2, HLCS, HES1, RAB27A, TMEM14A, RIOK3, DGCR8, ARAF, TMED9, DHCR24, CYBA, PPARG, CCDC68, ARG2, STARD4, TAPBP, GSDMB, PLEKHA1, THADA, FKBP2, DBP, SERPINA6, MRPL54, ALDOC, COPA, BSG, CCL5, FOSL2, ZNF185, SRSF10, STAT3, SLC7A8, FCGBP, C16orf89, PCDH15, DNAJC3, NUTF2, RAB11FIP2, EPN1, ALDH9A1, SMIM14, HPGD, MRPS35, TESC, SELENOT, RAB11FIP1, GNA11, OFD1, UQCC3, UGCG, RPL11, ARL6IP1, NCSTN, RBM3, BCL2L14, H2BC12, IGFBP3, ACTG1, ATP2A3, LCP1, ALDH6A1, IKZF4, AHNAK, GRIK2, EIF5, SEC61G, AKR1C2, POLD4, RMI1, GHSR, CRBN, SLC16A2, PRDX5, CPSF6, ABHD17A, PGC, C1orf56, HOOK2, MIF, THSD4, TFF2, MSANTD2, ALDH3A1, HNRNPL, GJB1, ABLIM1, TST, MLPH, JUP, VRK3, RPS15, KRT75, SUCLG2, GALNT6, MGAT4B, IFI27, PBLD, TMBIM4, NDUFC2, IL17RE, MICOS13, SMIM24, PDCD4, PLXNB2, NME6, STT3A, MAN2C1, ANG, CYSTM1, F11R, CD79A, CTNNBL1, DLX4, KDELR3, MUC1, CFL1, SLC12A2, TFF1, NAGPA, RNASE1, BBLN, PTK2B, ACSS3, HAUS8, PURA, PAQR4, BZW1, MPDU1, CERS6, TIA1, LLGL2, CLTB
